Paper: PMC12469615
Source: Rummagene, which extracts columns of genes from supplementary tables. Genes are given as human symbols even where the study used another organism, and not in the table's order.

Column: ijms-26-08963.nxml-Table_2-Gene
Genes (11): ASXL1, BCOR, CCND2, DDX3X, ETV1, FAT1, GRIN2A, KDR, KIT, KRAS, TP53

Column: ijms-26-08963.nxml-Table_3-Type_of_Variant
Genes (15): APOB, BRCA2, JAK3, KMT2D, MAF, MSH2, MSH6, MTOR, NF1, PALB2, PMS2, RANBP2, RB1, RUNX1, WRN
